Paper: PMC7747721
Source: Rummagene, which extracts columns of genes from supplementary tables. Genes are given as human symbols even where the study used another organism, and not in the table's order.

Column: 41598_2020_Article_78809.nxml--Gene
Caption: within 211 base pairs with a Δmeth ranging from − 0.10 to 0.17 (Table **3**)  DMRs in validation cohortHTR2ANINJ2HDAC4WDR27RASA3SLC17A9
Genes (9): CERK, HDAC4, HTR2A, IGF2BP1, MDGA1, POU6F2, PTPRN2, SLC17A9, ZNF714

Column: 41598_2020_Article_78809.nxml--gene
Caption: within 211 base pairs with a Δmeth ranging from − 0.10 to 0.17 (Table **3**)  DMRs in validation cohortHTR2ANINJ2HDAC4WDR27RASA3SLC17A9
Genes (6): HDAC4, HTR2A, NINJ2, RASA3, SLC17A9, WDR27
